Paper: PMC9925531 (part 1 of 3)
Gene lists read by software from the paper's tables and supplementary files (Rummagene). Names were converted to human gene symbols, whatever the organism studied; row order is not kept.

Column: 401_2022_2526_MOESM9_ESM.xlsx-Sheet1-MMSE
Caption: Supplementary file9 (XLSX 15 kb)
Genes (68): ATP5F1C PDK3 PACSIN1 ME2 FDPS ATAD1 UQCRC2 SRPRB IMPDH2 HIGD2A SPG7 SLC25A6 ME3 NTRK3 NDUFS2 RFTN1 PCDH1 PMPCB RPS25 UBE2O CNTN1 SYN3 NIPSNAP2 KGD4 HIGD1A AP2S1 CDIP1 GDAP1 STK39 RIC8A CTNNA1 NDUFA11 FARP1 SYT7 SAMM50 IGSF9B NDUFA10 SIK3 SEPTIN5 AAK1 CHL1 VAMP7 VPS50 SNPH NDRG4 KIAA1549 SLC25A4 GDI1 ANXA7 PDP1 COMT HAGH ADD2 GDAP1L1 TFRC PRKAA1 PICK1 TBC1D9B NRBP1 GDI2 ALDH5A1 CPNE5 SLC25A5 HSPA9 TPBG PTGR3 CADM3 SNAP91

Column: 401_2022_2526_MOESM9_ESM.xlsx-Sheet1-MMSE_-
Caption: Supplementary file9 (XLSX 15 kb)
Genes (69): DCLK2 H1-3 ARL2 H1-2 H2AC25 SMS H1-4 PPP2R1A GAD2 CMBL AARS1 H2AC18 HNRNPH3 MX1 TJP1 HSPB1 PSPC1 NOVA2 RPL31 H2AZ1 YWHAZ ICAM1 CD82 TOMM40L AIDA SQSTM1 C1QC YWHAQ STUB1 TMEM33 ANKRD29 ARHGAP23 GFAP FTL NUDC USP9X PSMD11 BTN3A3 PTPA PLAA CRKL H2AC6 TMEM245 VCL YWHAH CARMIL2 ARHGEF12 ASS1 EDC4 H2AC4 SKIC2 H2AC20 YWHAE H3-3A SERPINA3 YWHAB DHX30 H2AX SQOR MATR3 SRPRA SFXN4 CCT4 TMPO YWHAG CNN3 GET3 GSDME LMNA

Column: 401_2022_2526_MOESM9_ESM.xlsx-Sheet1-Tangles
Caption: Supplementary file9 (XLSX 15 kb)
Genes (47): BTN3A3 RPL31 PRDX1 GSDME NDRG1 RRBP1 HSPB1 YWHAQ FKBP15 GET3 MAP4 KLC1 PSMD11 YWHAZ CTSD TRAP1 PSPC1 AIP KIF5C KIF5B MARCKS COPS4 YWHAE CAPG TJP1 H2AZ1 RPL18 YWHAB RPL6 STUB1 AARS1 H3-3A PTPN11 ARL8A RFTN2 ICAM1 F8A1 NOVA2 NHERF1 ANKRD29 SPIRE1 CSNK1E VCL SFXN4 CMBL YWHAH CRKL

Column: 401_2022_2526_MOESM9_ESM.xlsx-Sheet1-Tangles_-
Caption: Supplementary file9 (XLSX 15 kb)
Genes (201): CYRIA FRRS1L DNAJC13 CACNA2D3 RPS25 ENAH C6orf136 MAP7D1 ATP5F1C CACNB2 GGCT ADD2 CADM3 AASDHPPT OCIAD1 BDH1 SNAP91 STK39 WDR47 SCAMP1 BCS1L PTGR3 UBE2O RPTOR CAMKV CHL1 PGBD5 SCAMP3 FDPS IDH1 RPL21 RIMS2 CISD1 UQCRB PPP6C SYN2 ARHGEF2 PIP4K2C CDIP1 SYNGAP1 SEPTIN5 CPNE5 RFTN1 PABPC1 ACOT7 ARPC5L COX6C VPS18 TBC1D9B LINGO1 NCKIPSD AP2S1 CAPN1 HIGD2A CLASP2 ARFIP2 PRRT3 SLC3A2 PCSK1 GRK2 SEZ6L2 RTN1 TACO1 CAMKK2 NUMBL MGST3 COXFA4 VPS50 SRPRB MGLL NT5DC3 RAB2B NIPSNAP3B ARL6IP1 DMWD ERI3 ATP5MF ME2 HACD3 TIAM2 PTPRS PSMD2 BAIAP2 SLC30A3 AAK1 IMPDH2 TSFM PDE2A SPG7 TNPO3 GLUD1 EVL EFR3B PNPLA6 SOD1 PACSIN1 PHAF1 RPS24 SELENOI TTYH1 FAM171A2 CNTFR SIK3 HSPA9 SLC25A10 SHC3 SLC25A40 NPTX1 ADAM11 PACS1 PICK1 TMEM35A ASRGL1 UQCRC2 MAP2 TAMM41 NDUFA10 SLC25A27 NRCAM EPB41L3 COMT NDUFB10 ECPAS DGKZ SCG3 GRIN2B HSPA4 PMPCB WARS1 GDI1 BTBD8 TUBAL3 RPL5 ATP6V1H SYT7 BCL2L13 SLC4A4 SEPTIN7 SHANK3 STT3A UPF1 CKMT1A MLYCD CYRIB NDUFS2 GAPVD1 AP2A2 HOMER1 PTPRN STXBP5 VAMP7 PFAS AKAP10 PSD ACAT2 VPS13A ME3 STRN PIP4P2 PCDH1 NDUFA11 AGK DLGAP3 IGSF9B HSPA13 LRRC8A PDHA1 NDRG4 TWF2 NIPSNAP3A VPS51 XPNPEP1 CPNE9 CNTN4 SLC8A2 NDUFB9 AMPH HSPA12A NMRAL1 GGH CACNA2D1 PICALM MFSD6 PTPRN2 STK24 ACTR2 MFN2 DOC2A HIGD1A MT-CO1 SAMM50 GDAP1L1 GUCY1B1 GYS1 TPBG TFRC SNPH TRIM36 THY1 SLC4A10 ADGRG1

Column: 401_2022_2526_MOESM9_ESM.xlsx-Sheet1-CERAD
Caption: Supplementary file9 (XLSX 15 kb)
Genes (47): M6PR RAB14 IQGAP1 VCL PRDX1 CNDP2 YWHAZ RFTN2 SNX2 YARS1 SNAP23 MAP2K1 YWHAQ HSPB1 FHL1 WDR44 RAB7A ANXA5 OLA1 YWHAH GSDME MARCKS NUDC GSN PTPN11 PSMD11 SRC RAB4A YWHAG CIT DPYSL3 PPIB PAK1 PAK2 HPCA YWHAE CFL1 COPS4 BTN3A3 EEF1A2 CSNK1E PAK3 HNRNPH3 RAB39B TJP1 OSBPL1A YWHAB

Column: 401_2022_2526_MOESM9_ESM.xlsx-Sheet1-CERAD_-
Caption: Supplementary file9 (XLSX 15 kb)
Genes (119): PPFIA3 LPCAT1 RAB9A SLC25A22 SRPRB ATAD1 ARHGAP35 CNTN1 FDPS SYN3 WARS1 RPL5 SYN2 COL4A1 RTN1 CASKIN1 AP2S1 LAMC1 STXBP5 HSPG2 PPP2R5E COL6A3 PTPRS DGKZ MAP2 SLC25A5 TBC1D9B PIP5K1C APOL2 EVL PSD NDUFA10 PICK1 UBE2O BDH1 DMWD NPTX1 STX1A UQCRFS1 SYT7 ME3 PABPC1 AP2A2 SNPH TPRG1L NDUFB10 DNAJB4 PACS1 CADM3 SCAMP3 SAMM50 PICALM LGI1 TSFM AGRN GDAP1L1 MROH1 UQCRC2 SYT3 EXOC4 RANBP9 COL4A2 COL6A1 CDIP1 ATP6V1B2 ATP5ME TLN2 DHRS1 AAK1 SLC3A2 FECH ENAH SYN1 SLC7A5 HSPA4 IMPDH2 CPNE9 RBX1 TOMM70 SLC25A6 LAMA5 ABLIM2 GPR37 PTGR3 RPS27 PRPS1 ATP5F1C NRCAM TTYH1 SCCPDH CUL1 SEMA3G SNAP91 PPP2R5B KALRN GAPVD1 ELN HMGCL BAIAP2 SLC32A1 SIK3 NCK2 DCTN1 CHL1 COQ9 PCDH1 TACO1 CPNE5 LAMB2 SCG3 PACSIN1 ATP5PO COL1A2 FAM131B KIAA1549 CAMKV TMEM35A PSMD2 AGAP1

Column: 401_2022_2526_MOESM9_ESM.xlsx-Sheet1-e_AMPA
Caption: Supplementary file9 (XLSX 15 kb)
Genes (522): SCN1A ACSL6 GAP43 OSBPL2 ARFGAP1 CACNA1B PPFIA3 CIRBP RAB35 DNAJB6 CA4 PKP4 SUCLA2 ATP2B3 ATP8A2 AP1S1 ATP2A2 GPRIN1 AARSD1 NDUFB3 PLXNA1 VDAC1 PEX14 GNAO1 PTPRF ELAVL4 ETFDH GABRB2 SLC25A12 DLST SCYL1 PEX11B RAB3A RYR2 CSNK1D MPP2 NPTXR NDUFB4 WDR48 ITPKA LETM1 HSD17B4 DLAT ACP1 SYT1 PCCA TMX2 SYNJ1 RAB11A RAB30 PPP3CB AARS2 TMOD2 IMMT DPP6 MYO5A RPL36 LAMP5 DLG4 PLPPR4 RAB10 NOMO3 ARHGAP21 RARS1 HSPD1 MDH2 DNAJC19 PHB1 IGBP1 GNG3 EPHA4 AIFM1 DYNLRB1 WASF3 IVD NDUFS3 APOOL SYT5 VDAC2 SEC24C GPR158 STX1B ATP6V0A1 NDUFS1 ACADSB STK32C SLC25A20 ACOX3 PITPNB NDUFA7 C2CD2L ATP5PD HSPE1 NFS1 FKBP1B LRPAP1 KIF21A CDC42EP4 AFDN CACNG8 SFXN1 ATP1A2 AP1G1 ATXN10 GRM5 RPL12 SLC17A6 ANKS1B CEP170B GRIA2 USP5 GNB1 RIMS1 MT-CO2 ATP2B4 REEP5 RPL28 PHB2 RAB11B BCAP29 ALDH1B1 IARS2 ATP5F1A AKAP5 BSG PCDH9 RPL13 CYC1 RPL7A HK1 NDUFS8 GET4 AFG3L2 SLC2A13 NCAM2 RAB37 ACAT1 MTMR12 SRI SLC25A46 RPS5 PDXP TMEM43 RAB27B BSN PRKAR2B WFS1 SEPTIN6 SLC8A1 VPS45 TECPR1 CAMK2D KCTD16 SLC25A24 RAB14 CAMK1D ATP5MG RPS11 GPM6B EXOC5 RAB8B ITPR1 NLGN2 L1CAM MTFR1L RAB1B RPS8 TRAPPC9 HARS2 SLC22A23 HYCC2 CLSTN1 ATAD3B NDUFB8 ADCY9 MCCC2 OLFM3 RPS15A RGS12 GNB5 PTGES2 FRMD4A RPH3A TAGLN ATP2B2 PLXNA4 ACSF3 SEPTIN3 RPL13A ATP6V1A RPL22 DGKB COX7A2L RPS3A CAD PTPMT1 SLC12A5 ATP6V1E1 NDUFA5 HIBADH LONP1 PCCB SLC4A4 NGEF ACAD8 ATP1A3 NDUFC2 PPP2R5D RPL9 LRRC73 ATP5ME NIT2 NNT DNAJC11 AP1B1 CYBRD1 RGS7 RAPGEF4 AJM1 PSMB4 SCAMP1 TMEM163 PITPNA IQSEC1 ARHGEF7 MYL6B TSLIG3B HNRNPH3 SLC16A7 BRAF RPL24 MTCH2 COX6B1 ECH1 PSMB2 THSD7A DNAJC5 ATP13A1 KHDRBS1 ATP8A1 IAH1 DAB2IP PTPRD SYNGAP1 SIPA1L1 SLC8A2 HRAS ELAVL3 BRSK2 SNX17 RAB4B KIAA1549L SARS2 SLC30A9 NSF AIFM3 NDUFB6 GABBR2 TIMM21 RPL6 CRAT CDC50A HDHD3 COA6 SYNGR1 OPA1 GRM3 PRDX3 CACNA2D1 GTPBP1 GSR PDHB VTI1B XRCC5 PLPP1 RPS18 ARHGAP26 SCAMP5 NEGR1 PRRT2 SNAP29 LRP1 MECR ANKMY2 ATP1A1 CAPN5 GGT7 CD47 ATP6V1D HSPA5 MTCH1 ACOT9 RGS17 ACSL1 IDH3A GPM6A SLC6A1 OGT ALDOA EGLN1 NOVA2 PCLO RPS17 PSMD12 FAHD1 SV2A PSPC1 L2HGDH HIP1R NDUFS6 EPHA5 HECTD4 RABGAP1 PTPRT ELAVL2 GNAZ SYP ATG9A TBK1 AUH APOO WASF1 NAXE NDUFV2 PPM1H RPLP0 PPP1R12C FAM120A SFXN3 BASP1 CNKSR2 TP53I11 PSMB5 RAB3B PSD3 RPL7 PLD3 RPL18 SORL1 SUOX ERC2 EEF1G RAB8A PPFIA2 CS EFR3A RLBP1 OXCT1 MICAL3 CNNM2 CCDC177 RAP2A SLC1A2 EIF2B4 RAP2B KIF3C SLC60A1 CNN1 SDHA SV2B CTSB RAB39B DMXL1 D2HGDH CAMK2G NADK2 AP2B1 MTMR1 AGPAT5 HNRNPD TOMM40 RAB3D CLTCL1 NIPSNAP1 CRTAC1 SLC41A3 GOT2 RAB5A SLC1A4 PPP1R21 RAB1A SSBP1 SCN2A KIF3B ACTR3B ITGAV EXOC8 GFER STS PCYOX1L VCPIP1 RAB4A RPSA BCAP31 GSK3B ACO2 M6PR PARK7 HNRNPH1 LY6H ALDH5A1 SNX3 CSNK1E SSB NPTN CAMK2B RAB12 SCAI CAMK1 CRYZL1 APMAP CRACDL PSIP1 SLC25A4 KCTD8 PITPNM3 HECW2 KCNAB2 TTC7B ATP2B1 NRXN1 ERO1A OCRL EMC2 RPL11 MT-ND4 GRIA1 RPL17 DMXL2 MT-ND1 PRKCE PI4KA SEPTIN4 PCDH7 GRIA3 CNNM1 FBXL16 RAB5C DPM1 NCSTN ADAM22 SACM1L RAB3C MARK1 SCFD1 NEDD4L OPCML PCYOX1 ILF3 LRPPRC PPA1 TSC2 ICAM5 GPD1L CAMK2A GPSM1 CADM2 ARMC10 TMEM106B ACACA LRRC7 TMEM63B TMX3 THNSL1 TUFM GABBR1 SYT2 MARCHF5 LMO7 ABAT SNX4 RHOT1 UBR4 FMN2 ACTN1 HIBCH DNM1 GK CHCHD3 CNTNAP2 COPB1 C8orf82 NUDT9 GPD2 KHSRP GABRB3 MARCHF2 KIAA1217 AMPD2 ETFB PPP1R9A GAS7 VAC14 ATP1B1 MLF2 CSNK1G3 NRXN3 STOML2 NDUFV1 PGD COQ8A KCTD12 DDX17 NCEH1 ABHD10 HNRNPH2 PMPCA PLXNA2 CAMK4 CUL3 AK3 IARS1 PTPRN ENTPD3 NDUFA8 ANXA11 EPRS1 ATP6V1C1 GBF1 GABRB1 DDB1 SKIC3

Column: 401_2022_2526_MOESM9_ESM.xlsx-Sheet1-e_AMPA_-
Caption: Supplementary file9 (XLSX 15 kb)
Genes (27): PLPBP PHPT1 MINDY1 PDPK1 AQP1 HSP90AB1 PSAT1 RPS23 GSTM3 RNH1 CKB HSPA6 EIF4A1 NAGK AGL CLIC4 NEFL NEFM MBP CNP LLGL1 MOG CBR1 WDR1 PGAM1 HSP90AA1 MAG

Column: 401_2022_2526_MOESM9_ESM.xlsx-Sheet1-e_GABA
Caption: Supplementary file9 (XLSX 15 kb)
Genes (256): CLPTM1 SLC9A1 TOMM20 PNPT1 ITPR1 ALDH1B1 GCA SRP72 STK32C PDIA3 NDUFV2 TAGLN3 PURA RPL15 STX12 TMED7 STX1B NDUFS1 IMMT TBK1 PDHB CNNM2 ADCY9 DHRS7B APOO HSPA9 DPP6 ATP5F1A LSAMP DNAJC11 HNRNPF LRPAP1 PMPCB ASPA DPM1 RLBP1 ATP2B4 LAMP1 P4HB PURB SNAP25 HK1 CHMP2A NDUFA5 GFER ATP5F1D KGD4 IDH3A OGT ATP1A2 PPFIA3 LARS2 PACSIN1 NLGN2 SLC25A5 GRIA2 TMOD2 EMC2 DLGAP1 SAMM50 CAMKK2 SYNGR1 VTI1B AK3 PLXND1 DNAJB6 RPS17 WASF3 ACP1 SARS2 APOOL BSCL2 SFXN5 GRM5 TBCC NIT2 ACAD8 TOMM40 PTPRN ELAVL2 GPD1L IDH3G CCDC177 D2HGDH PITRM1 CS NDUFS3 ATP1A1 VSNL1 AGPAT5 PTPRN2 SHANK2 ELAVL4 ACADSB PLXNA1 FXR2 GNAO1 PLPPR4 ATP5F1C PIK3R4 SCP2 SPCS2 NOMO3 ATP6V1E1 DDX1 SRCIN1 IQSEC2 ACSL6 RUVBL1 ARFIP2 GNAZ ATP2B2 EPHA5 GRIA1 ECSIT RAB6A PDHA1 UBR4 RAB3GAP2 CKAP4 NFS1 ITPR2 ALDH5A1 EIF6 TPD52 AARS2 GPD2 KCTD12 FRMD4A PCLO RTN4RL2 ERO1A DLAT LETM1 PLXNA2 VDAC2 RAB6B NNT ELAVL3 OGDHL HSPD1 PTRH2 SYNJ2BP CADM2 IVD TIMM21 GSR RPS12 HSPA5 RPL27A CD59 GDAP1 ECHS1 MDH2 DPP10 RPL7 AGPAT1 PCCB ACAT1 TMED10 ATP2B3 ATP1A3 MAGI2 AMIGO1 NRXN2 CDC50A NDUFS6 PRKCSH LSS IARS2 TIMM50 PGP RAP1B ETFA PI4KA SEC24C SV2B BKGD RPL7A HIGD2A BSN GOT2 CD47 CAPNS1 RPL4 NCAM1 MECR PRAF2 PIP4P2 PCCA SEPTIN5 ECH1 CUL3 GLG1 CDC37 ATP2B1 KIF21A CACNA2D1 ABHD6 CCDC127 AFG3L2 RAB31 DHRS7 RAB22A UQCRQ CEP170B TMED9 MARCHF5 ATP5ME NDUFS8 PITPNM2 NDUFB3 RPL11 AUH TTC9 GGT7 PLXNA4 NDUFA8 HSPE1 ETFB NADK2 OGDH LRRC73 COA6 SLC25A6 OXCT1 IGSF9B GK PHB2 SFXN1 HDHD3 ETFDH ITGAV GNB5 TRAPPC9 RPL5 GPSM1 NDUFB7 CLYBL CD99L2 NPM1 GFRA2 SYT2 APMAP IQSEC1 TOMM70 SHANK1 NDUFA7 SEC61A1 CA4 HTRA2 CHMP4B LY6H OPA1 GRIA3 MLEC

Column: 401_2022_2526_MOESM9_ESM.xlsx-Sheet1-e_GABA_-
Caption: Supplementary file9 (XLSX 15 kb)
Genes (61): KIAA0513 PFKFB2 PDPK1 CORO1B TAF15 OLA1 H2AC20 PLPBP OPTN PAK3 CBR1 ATG4B PPIA H2AC4 PEA15 PLEC AARS1 WDR1 DTNA HSP90AA1 H1-3 ACSS3 PHPT1 CHN1 NUDC FASN GPI PPME1 IPO7 GSTM3 MVD H2AC18 HSPA6 GSTM2 TPPP DNM1L PAK1 PADI2 TJP1 H1-4 PHYHIPL TKT AGL HP1BP3 YWHAH NAGK PAK2 UBA1 MINDY1 H1-2 TRIM2 HSP90AB1 CRKL PGAM1 PCYT2 CKB GCLC CCDC6 CAPG FN1 CMPK1

Column: 401_2022_2526_MOESM9_ESM.xlsx-Sheet1-e_E_I_ratio
Caption: Supplementary file9 (XLSX 15 kb)
Genes (149): MATR3 ENTPD3 SDR39U1 PRUNE2 SLC2A13 GGA1 M6PR RAB10 XRCC6 H2AX NUDCD3 PPM1A RAB12 SRC SPTA1 FLOT2 FKBP15 LRRC40 PSMD9 PFDN2 EXOC8 RAB37 HBG1 STUB1 RAB30 KIF3C PRKAG1 CUL4B EPRS1 ARL2 CFH RAB1B SMS DHX9 SPR CLIP1 EIF3A PRRT2 SLC16A1 ELMO2 LMNA EPB42 RAB4A SCYL1 ARMCX3 NPC1 RAB1A RAB39B PAK3 SPIRE1 FLOT1 EIF3B DPYSL3 MECP2 TAF15 MYH9 AMPD2 HNRNPDL PSPC1 HARS1 APP CNN3 RABGAP1 MAPK8IP3 NUDT21 ASPSCR1 H2AC18 SSB LAMP5 C2CD2 AARS1 RPL31 PSIP1 TMEM63B LUC7L2 RIMBP2 KIF3B PAK1 MTMR12 CDC42EP1 CUL4A EHD4 CDC42EP4 H2AZ1 EIF3E RAB4B TARDBP DNM2 CMAS EIF2S1 SFPQ DLGAP4 C1orf198 ATG9A MPRIP COPS8 CSNK1E C1QC RAP1GDS1 AIDA CTSD RAB14 DYNC1H1 KIF5C DDB1 H3-3A SRPRA HNRNPH3 EIF2S2 HNRNPK RAB3D VARS1 RPS6 PTPN11 KIAA1217 OCRL HBB CHN1 DAAM2 DCXR RAB5A ATG3 HDGFL3 U2AF2 NIPA1 FGA RAB8B PMPCA CCDC136 SNAP23 TMX2 INPP4A CRMP1 DDX17 SNX6 MAPT NOVA2 GSDME ADCYAP1R1 FUS TAGLN HARS2 AIFM3 H2AC4 PRKCD SQOR RAB8A H2AC20 TSLIG3B

Column: 401_2022_2526_MOESM9_ESM.xlsx-Sheet1-e_E_I_ratio_-
Caption: Supplementary file9 (XLSX 15 kb)
Genes (9): SRPRB CDC42BPB STMN2 AP3M1 COX6C AASDHPPT COQ9 SLC7A5 CPNE5

Column: 401_2022_2526_MOESM12_ESM.xlsx-Annotation-original_id
Caption: Supplementary file12 (XLSX 147 kb)
Genes (1060): AMPH PDP1 ICAM5 KCNAB2 MPRIP CHN1 GRIA2 STX12 DGKZ TOMM20 ACTR3B GPD2 FRRS1L ECH1 RAB5C AP1B1 PPM1H DHRS7 TNPO3 NDUFC2 CEP170B ELN SLC16A7 LMNA ATG3 AGPAT5 SHANK1 COPS8 UBR4 COA6 GGH ABLIM2 DHRS1 BCAP29 OCIAD1 SNX4 BSCL2 CNTN1 PURB PITPNM2 CSNK1E ACSL6 NDUFB8 SRCIN1 TBC1D9B CACNA2D1 DNM2 DPP6 RRBP1 NPTN C2CD2L SLC30A3 TBK1 RAB10 YWHAQ GOT2 SPG7 PDK3 OSBPL2 CAPG ETFDH NCEH1 FARP1 HSPA12A UPF1 CDC42EP1 PPM1A CUL1 VAC14 BASP1 PICALM SYN2 LRRC40 SLC30A9 SNPH CYBRD1 RPS25 SKIC2 GPM6A CAPNS1 CDC37 ACAD8 SLC41A3 GRIN2B MT-CO2 PSMD2 NTRK3 PCCA SEZ6L2 ERI3 SLC2A13 IMMT EXOC4 FDPS COPS4 SRP72 FGA BSG EIF6 NLGN2 RPL18 NEFM RPL7 PITRM1 HECTD4 CAMK2B KIF5C ARHGAP35 GDAP1L1 MTMR1 NDRG1 NIPSNAP3A PRDX3 RAB3C CLTCL1 NDUFV1 PFAS AGK PPP2R5B HIGD1A DDB1 KIF3B KIAA0513 GCA CTSD OPA1 DLGAP3 CS CIRBP PCSK1 ARHGAP21 HIBADH NUDC TTC9 SLC25A20 SEC24C HSPA6 FASN PGD CNN3 FLOT2 PITPNA RFTN1 MDH2 PRKCD LRRC8A YWHAB PSD3 HECW2 UQCRC2 APP AIP CPNE5 CADM2 RAPGEF4 AIDA ARFGAP1 DAAM2 EEF1A2 IQGAP1 NDUFV2 FLOT1 MLF2 NCAM2 ARMCX3 STRN PI4KA RPS23 CACNB2 PAK2 RPS11 BRAF CNNM1 PIK3R4 NIT2 ELAVL3 YWHAZ RAB27B FHL1 NSF GNG3 MPP2 PPFIA2 LONP1 LSAMP GYS1 HOMER1 DLGAP1 NDUFB7 CAMK4 LY6H HSPA4 SRC PGAM1 PDHB RABGAP1 TOMM40 LINGO1 ATAD3B TMPO LRP1 YWHAH CCDC127 WDR47 NDUFA10 MAP7D1 HIGD2A RLBP1 SPTA1 CAMK1D STT3A AKAP10 ARL6IP1 RAB37 HSD17B4 VPS51 GRM3 HAGH CNTNAP2 PITPNB SLC4A10 HP1BP3 FAM120A CAMK2A MAPT BSN RAB4B NRCAM ARPC5L DYNLRB1 L1CAM SCAMP3 OPTN ACOX3 TRAP1 NPTX1 LAMB2 SLC9A1 GFAP OSBPL1A SYNJ2BP SARS2 ANXA7 RAB1B TBCC SLC25A22 GRIA3 GAPVD1 LAMP1 MGST3 ARL2 INPP4A CTNNA1 COL4A2 PDE2A KCTD16 IAH1 CNTFR ARFIP2 MECP2 SNX2 MYO5A SIK3 RPS8 PTPRF DLST DMWD HYCC2 TSC2 SNAP25 RAB7A FN1 PLXNA4 CMPK1 PARK7 ACTN1 CA4 CBR1 EPHA5 RAB5A RAB6A PPME1 PAK1 ECHS1 HDHD3 HSPA13 PRAF2 RAB30 ATP1A1 NDRG4 PLXNA1 BKGD RBX1 C1QC HPCA NDUFB4 GSTM2 MAP2K1 AGAP1 RPH3A PFKFB2 CLIP1 PIP4K2C NDUFB10 ARMC10 MFN2 COL4A1 COXFA4 RAB22A KLC1 WFS1 CMBL PPP1R21 FXR2 STXBP5 RGS7 PCYOX1 DCTN1 NT5DC3 L2HGDH ADCYAP1R1 DPP10 HTRA2 CRYZL1 CNP GNAZ IMPDH2 LPCAT1 GABBR1 GDI1 ACACA MVD BCS1L BRSK2 GPRIN1 F8A1 HNRNPDL ELMO2 XRCC6 CNN1 CSNK1G3 RYR2 EIF4A1 IDH3G MAGI2 TMEM245 ARHGEF2 ENTPD3 TMX2 PGP TP53I11 ATP6V1E1 SLC32A1 BAIAP2 KIF5B ANKRD29 ATP8A2 PTPRT PPP6C ATP2B4 AMIGO1 APOL2 TRIM36 PRUNE2 CDIP1 KCTD12 ALDOA AP2A2 COMT PRKCE THNSL1 CUL3 SV2B FECH SSB NCKIPSD PDXP RAB12 VCL CD47 FMN2 CHL1 LMO7 ATAD1 EIF2S1 PCCB GABRB1 GNB5 APMAP SUCLA2 LRRC7 SYN3 ELAVL4 CASKIN1 EXOC8 COL6A1 RHOT1 ATP6V1A ASS1 SPR EMC2 RAB14 SERPINA3 FAHD1 SLC8A1 CNDP2 GGT7 AIFM3 ATG9A CIT PSMD9 DPM1 KIAA1217 SOD1 EIF2S2 SYT5 PRRT3 PRPS1 AARS2 GET4 AFG3L2 ADAM22 CLPTM1 TTC7B MT-ND4 GGCT NDUFA7 RAP1GDS1 NADK2 SLC8A2 WDR48 ASPA PTPN11 IQSEC2 ATP2B3 AARSD1 RPS5 MT-ND1 RPL4 DTNA SCP2 EPB42 RAB2B RNH1 DLGAP4 PSMB2 NMRAL1 NDUFS8 SHC3 OPCML RAB6B DHX9 MYL6B CFL1 RANBP9 GDAP1 VDAC1 PTGES2 EEF1G PABPC1 NDUFS6 THSD7A ALDH5A1 SCYL1 SEMA3G GABBR2 DLG4 CRAT ITPR2 PACSIN1 FKBP1B PSMB5 RPL21 GRM5 SDHA CPNE9 KIAA1549L GK YWHAE RPL5 SYT2 TMEM63B PDIA3 HNRNPH2 SCFD1 NRXN2 KGD4 SCG3 SCN2A RFTN2 CD99L2 CLSTN1 CLIC4 C6orf136 P4HB CADM3 RGS17 SEC61A1 RIMBP2 PPA1 ASPSCR1 HMGCL TUBAL3 NIPA1 IPO7 HBB RPS24 LRPPRC SLC4A4 NPC1 RPL22 AP3M1 SYN1 FAM131B SCN1A RAB35 MAPK8IP3 UQCRFS1 PDHA1 CAPN5 CACNG8 PAK3 CYC1 ACO2 COL6A3 SUOX AMPD2 PPP2R5D ACOT7 RPL12 SLC1A2 PPFIA3 GRIA1 NCK2 EPHA4 EPB41L3 RPL6 TTYH1 GPR158 MTCH1 EDC4 PLAA APOOL UBA1 PPIB VPS13A STOML2 SLC25A12 HSPG2 SNAP91 ANKMY2 USP5 ACP1 HSPA5 ARHGEF7 GGA1 SLC16A1 RPS12 SYNGAP1 ITPR1 SYNGR1 PRRT2 GPR37 ECSIT KHSRP PTPMT1 RAB3GAP2 NGEF GDI2 PNPLA6 CHCHD3 PSIP1 IGSF9B HSPE1 HIBCH ATP2A2 PLXNA2 MROH1 EVL MICAL3 RPS6 ADAM11 GLUD1 ATP2B1 IDH3A LSS PRKAG1 CORO1B GFER VDAC2 RAB3D AP2S1 SAMM50 PHB2 MTMR12 C8orf82 ASRGL1 PURA XRCC5 ATP1A3 CUL4B DLAT RPL31 TUFM ATP6V1B2 COX6C DNAJB4 TMEM33 RPS17 PGBD5 ME2 NHERF1 SLC1A4 CKMT1A RAB3B DYNC1H1 GABRB2 PCDH9 PLD3 EFR3A COX7A2L STUB1 TMEM106B VPS45 ETFA SHANK3 RAB1A SMS NUDT21 RPL9 STK24 CFH OGDH SLC7A5 HBG1 AP1G1 SLC22A23 NDUFB9 NUMBL NUDCD3 CCDC177 RGS12 HSPB1 RPLP0 PSMD12 FRMD4A GPSM1 MAP2 VAMP7 PCDH1 DDX17 RIMS1 VPS18 NOVA2 EIF3B SCAMP5 DPYSL3 TAMM41 GSN SYT3 TIMM50 RTN1 SLC3A2 CISD1 COL1A2 PLEC SNX3 NEGR1 GSK3B RPS3A PHYHIPL RAP2B RPL15 RAB39B MTCH2 WDR1 MGLL PSMD11 CCDC136 ARL8A KALRN GPI STK32C AUH MLEC NDUFA5 GBF1 TWF2 OLFM3 CD59 RPL7A ADCY9 ETFB NFS1 RAB3A FKBP15 MATR3 IDH1 CHMP2A HSPD1 RAB11B CAD UBE2O TAF15 PRKAA1 MFSD6 TMED7 CAMKK2 WASF3 OGT IGBP1 NIPSNAP3B TMX3 CMAS MT-CO1 PTPRN2 PRKAR2B PPP3CB RPL13 HARS2 CSNK1D GAD2 ATP13A1 SYT1 GSTM3 SLC6A1 RAP2A GAP43 GNB1 ANXA5 RPS27 KIAA1549 DCLK2 USP9X PMPCB PEX11B ATG4B RPS18 CNTN4 RIMS2 CRKL TMED10 NDUFS2 GAS7 ABHD6 KIF21A PEX14 ALDH1B1 TMEM43 NOMO3 RPL28 MARK1 PCYOX1L TOMM40L OGDHL SLC17A6 PSPC1 AP2B1 RAB8B MCCC2 D2HGDH MX1 SFXN4 SPIRE1 CAMK2D VCPIP1 LRPAP1 PCLO RPL36 CDC50A NIPSNAP1 ATP1B1 NDUFB3 CAMK1 DNAJC5 GFRA2 RUVBL1 ATP8A1 SIPA1L1 DNAJC11 SLC25A40 RPL27A UQCRQ KCTD8 HSPA9 CAPN1 MAP4 LLGL1 AIFM1 PTPRS LAMA5 STMN2 ACADSB SCCPDH DNM1L PCDH7 DOC2A PIP5K1C GCLC NPTXR FTL RAB4A OLA1 SRPRB TRAPPC9 OCRL CTSB DHX30 CCT4 H2AC25 PFDN2 DGKB PPP1R9A TFRC ITGAV M6PR SFXN3 ATP6V1D SACM1L CAMK2G CDC42EP4 CKB TSFM SNAP23 LUC7L2 KHDRBS1 MARCKS AQP1 WDR44 BCAP31 FBXL16 TIMM21 PCYT2 CLYBL PICK1 FAM171A2 HSP90AB1 ANKS1B CD82 TMED9 MECR EHD4 SLC25A46 CDC42BPB PEA15 IARS2 ACAT1 AGRN NCSTN SYT7 RTN4RL2 THY1 PHPT1 STK39 PTRH2 GTPBP1 DHRS7B SRI PNPT1 ILF3 HIP1R RAB11A SDR39U1 MYH9 TPD52 TRIM2 GABRB3 ERC2 STX1A TAGLN SLC25A5 TARDBP SLC12A5 IQSEC1 WASF1 ACAT2 NPM1 AASDHPPT RPL11 CNKSR2 EIF3E AK3 BTN3A3 RIC8A EIF2B4 ATP6V0A1 HRAS DAB2IP TPPP MLYCD ARHGEF12 TKT ICAM1 AAK1 CLASP2 CUL4A GPM6B NRBP1 PPP2R5E PACS1 SNAP29 ACTR2 C1orf198 CACNA2D3 SORL1 GSR NNT RAB31 NDUFB6 CCDC6 HNRNPD DNAJC13 EGLN1 HNRNPH3 PPP2R1A PMPCA LAMP5 COX6B1 NRXN3 SLC25A4 SLC25A24 TPBG PPIA NRXN1 DMXL1 SNX17 LETM1 SNX6 SCAI ATP6V1C1 PDPK1 ACSF3 STX1B ARHGAP23 MBP MTFR1L IVD ATP2B2 TAGLN3 SLC25A27 RAP1B ATXN10 ME3 NDUFA11 ABAT PITPNM3 NEDD4L ACSL1 PLXND1 STS ARHGAP26 RAB8A LGI1 TJP1 SQSTM1 MOG UQCRB LRRC73 COPB1 HNRNPK COQ9 AP1S1 MAG RPL24 NCAM1 TACO1 EFR3B NDUFS3 ATP6V1H ATP1A2 DCXR TMEM163 CRMP1 SHANK2 DMXL2 HSP90AA1 SFXN1 CHMP4B APOO TIAM2 PTPRN KIF3C SYNJ1 NAGK TSLIG3B PSMB4 SKIC3 SFPQ XPNPEP1 PSAT1 SLC25A10 PRKCSH DDX1 SLC25A6 GNAO1 FUS CAMKV CRTAC1 EIF3A PKP4 H2AC4 SCAMP1 TPRG1L SSBP1 C2CD2 AKAP5 RPS15A RPL17 CACNA1B DNM1 PPP1R12C BDH1 SPCS2 DNAJC19 LARS2 PRDX1 EXOC5 PADI2 YWHAG ACSS3 ITPKA TLN2 SYP AGL RAB9A U2AF2 ABHD10 NDUFA8 PSD AGPAT1 CNNM2 GLG1 ANXA11 RPSA HK1 ENAH NEFL PTPRD VSNL1 SFXN5 TECPR1 RPTOR SV2A HNRNPH1 BCL2L13 VTI1B REEP5 OXCT1 NDUFS1 TMOD2 ADD2 RPL13A GPD1L ELAVL2 ACOT9 HNRNPF LAMC1 DNAJB6 CKAP4 NUDT9

Column: 401_2022_2526_MOESM14_ESM.xlsx-TCx_Positive_CTRL_EIratio-y; 401_2022_2526_MOESM15_ESM.xlsx-TCx_CTRL_Annotation-MyList
Caption: Supplementary file14 (XLSX 67 kb)
Genes (731): GLI3 FEZF2 SPRED3 AHRR SRGAP2 GPD1 CPT1C LRCH4 COL24A1 MAS1 IPO13 RAB36 GLB1L2 FILIP1 RAPGEF1 SST TRHR DENND1A SHANK1 FAM117A ADRA1A SLC25A23 MOV10 SHISA6 DLG4 DDN CTNND2 MXRA8 MMP17 BCO1 EXPH5 PRAF2 NCS1 PPP1R16A CARMIL3 FNDC1 AQP3 ADAMTS16 KMT2C KSR2 VLDLR HLX DCHS1 BCL11B TNR DCAF7 CRACD PYCR3 DAP KIAA1671 TADA2B NLRP1 CAMK2B CACNG8 SOX11 KCNQ2 LRRC7 TMEM156 FMNL1 ANGEL1 MARK4 NDNF CTNS NAA60 ZBTB9 SYNGAP1 ATP6V0E2 NUP93 DENND2C VCAN DBN1 DPYSL4 BHLHE22 PLA2G4D ALPK1 RAB3D TAF1C CLMP LMCD1 MAML2 ZNF71 CREB3L1 RIPOR2 RGS10 PIK3C2B FHOD3 B3GALT5 SHANK3 PTPN23 PALMD TP53I11 BTNL9 ZNF563 NMNAT3 NKAIN3 ADA2 SOWAHA TENM1 GRP DEAF1 DGKD TBKBP1 ROBO1 DOCK4 APLF HRK CMTM3 DPF3 FOXD4L6 NCLN TLE1 MPEG1 APOE ZNF286A RAVER2 ZNF326 ST6GALNAC5 SYNPO KCNK4 PALM ADRB2 EPHA7 TSPOAP1 LIPG MYO10 ZNF467 FZD7 PIK3R2 HYCC1 EML4 ACVR1 CIITA NRROS NF2 ATXN7L2 ADAP2 CHPF E2F3 INSYN2A IRF5 GAREM2 RBCK1 NT5DC3 DNAH14 SIPA1L3 TRIM71 WSCD2 NHSL1 TNFRSF14 OLFML2B TNIK LILRB4 RTP5 ABHD17C PHYHD1 MAPK8IP1 MTA1 FAAH SLC4A3 NEUROD1 GAL3ST4 LRCH3 MAML3 LRRC57 FBXW8 FZD1 ARHGDIA NDST1 EPS15L1 PKP2 NLGN3 ADGRB2 SAMD3 EHD1 DAAM2 EPN2 KCNJ1 ZNF729 DAB1 ZNF528 COL6A3 H2AP SYDE2 SLC35G1 SLC47A1 DLGAP4 P2RY8 MFSD12 ASXL2 CELF3 PPP6R1 CD24 MYO15B ACAP3 SOBP HIP1R WDR86 GNG4 GRIK4 SCART1 GABRA5 ENTREP2 FAM149A CDH11 ZNF609 ST8SIA2 IFT22 NACC1 SPATA2L SELE INHBA ZNF462 PTMS FURIN PROX1 PGM5 PHC1 GLP1R LRP1 CELSR2 SLIT3 TRRAP CDK9 RAVER1 NTNG2 RASL10B FGD1 MCOLN3 KIF21B D2HGDH PRRC2B CACNA1E SELENON GIT1 KL SH3GL1 NCAN CAMK2A SHISA2 DIAPH2 ABR FMNL3 CPNE6 BCR CNOT12 PRRC2A RYR3 PRKCG PPARD DNAH8 PDGFRA SAMD9 TNFSF8 PRDM16 NEUROD2 FRMPD3 RASA4B TFDP1 MICALL1 KSR1 NBPF15 SEMA5A LRGUK TMEM151A GRIN2B DOT1L ADORA3 TRAF3 SH3RF1 PLXNB2 CX3CR1 TMEM120B C1QTNF9 ZFTA BAP1 TTC7B NYAP1 MAP3K10 PRR7 TRIM62 SPHK2 SF1 GPR34 SHISA7 ZBTB47 KCNN1 ZBTB18 DYRK3 CTF1 SLC25A22 ZNF235 SRM SPON1 DUSP4 NPHP4 WIPF3 AGAP2 USF3 DCC KLHDC8A DOCK2 CDRT15L2 HPCA SULF2 GNMT SPATA13 ARHGAP6 PPP1R13B PLEKHA7 CNR1 NIN WNT6 VANGL2 IRX2 MEIS3 DYRK2 TADA3 KCNT2 PROKR1 SERTM1 SMPD3 PLB1 THSD7B ZNF629 ANKRD33B CD82 MAP3K14 PELI1 DMWD CC2D2A DSP ZNF831 AKR7A2 KCNJ6 NOTCH1 ZC3HAV1L NSMF SOWAHD TMEM178A PCDH8 NFAM1 ZEB2 KIAA2012 ABCD1 L3MBTL1 GPR132 CARMIL2 PTPN1 GNAL LINGO3 PGA5 CCDC106 PRRG4 IL17RA PNO1 DLGAP3 C8orf34 HIPK4 TAPBP PSTPIP1 UBXN11 MSTO1 LRRN1 SALL2 CYFIP2 FBRS SLC1A6 PCDH19 CALN1 MYCN SYT5 MTHFR NCOR2 CMTM4 RNPEP PREX2 PLXNA4 LIMD2 HK2 SLC25A53 SLIT1 EFR3B IGSF5 PCNX2 LIMS2 C13orf42 WWC1 CNGB1 PYGM CACNA1H PLCG2 SYTL5 TUNAR LHX2 CD4 STRN4 ZNF513 SLC24A3 ACOX2 ARHGEF25 CSNK2A3 MMD2 LY6E METTL1 PABPC1L ARID1A SLCO3A1 NTF3 C6orf118 AFF3 PLPPR3 SOX21 NNAT ALDH16A1 ATP8B4 HTR4 AFF2 TSPAN18 NEUROD6 ADRA1D ZHX2 NAV1 SFT2D2 VXN TMT1B RAPGEFL1 ZNF559 NAALADL2 ITGB5 SPEG SUSD6 ELFN2 PCDHGC3 SPATA31C2 DAW1 ULK4 SGSM2 SKI INSYN1 ATP6V0A4 SPHKAP RNF112 NPTXR PLPPR1 PLD4 ANKRD13B PCDH17 KCTD13 ERC1 POMT1 DNMBP SYT6 POU3F1 ULBP1 CSMD3 CACHD1 PLPPR2 PIWIL1 ZNF488 ULBP3 KREMEN1 ICAM5 WBP1L PTPRZ1 PCDH15 NR3C2 C14orf132 DNASE1 DNAJB5 GPR17 ARHGEF40 POTEF SCAMP4 ELOVL3 GIT2 MEAK7 SPNS2 MAPK7 RFC5 TMEM175 THBS3 CHST8 NPDC1 TAFA5 SLC19A1 BAIAP2 LRRN2 PDZD4 CAPN10 APOC1 NEUROG2 ATP7B CHD7 BCLAF3 CTXN1 JPH3 NYAP2 ARHGAP1 LARP1 SH3RF3 DOK6 PSKH1 ZNF76 APCDD1 CABP7 ERMAP ZNF438 MTCL2 FBXL16 DAG1 FIBCD1 IL34 PCNX3 SYT17 NOS1AP SLC29A4 ITGA7 CTXND1 ARSF ACP2 LYNX1 WFS1 HOMER2 BLNK ACY3 ECPAS EEIG1 ABCA1 MEGF11 CFAP92 PRKAG2 ANKRD63 JPH4 SLC16A2 XYLT1 EBF4 P2RY12 RAP2B SDC3 USH1C KAT6B ARFGEF3 KLF3 RASAL1 ITGA9 SSBP4 SDK1 FAM131A HAVCR2 TMEM255B CCNJL ENTPD2 HYDIN SCN3B TACC2 NOL9 ITGA8 WDFY4 OR1F1 KLF16 GNG7 SLC43A3 EPCAM ZNF608 YJEFN3 VPS37B SLC2A9 PPM1E CNOT3 NRP2 EPHA6 ZNF592 KCNN2 CACNG4 APBB1IP ITGAX ASPHD1 LRP6 GRIA1 PRR5 TEX261 DLG2 GYS1 GCH1 UNC93B1 IL17RD CNIH2 OGG1 MRC2 SBF1 ERN1 GPC4 CHD3 P2RY4 DMD FGF13 NEUROG3 CSF1R PTK2B HIVEP3 SYK SMIM45 VANGL1 PSD LY6H B3GALT6 LCAT SLC8A2 TTC3 LTBP4 PWWP2B CBFA2T2 RIN1 CHCHD6 MDGA1 KIAA0753 BCAN TMEM272 TGFA FLRT1 MGAT4B ARID3B SEZ6 NRP1 TRIM11 PCDHGC5 SLC17A7 CIPC LARGE1 CCDC8 DBNL PPP1R9B PGPEP1 LMTK3 TEAD1 TLR6 BBLN PRKCA FGD2 BTBD2 PGBD5 NFIB DISC1 RAB11FIP3 IGF2BP2 PLPPR4 TCTA ST3GAL2 MINK1 TMEM200A CBARP GRIK5 CNIH3 CTDNEP1 CARD11 NKAIN4 MMD CCDC163 NCKAP5L TMEM8B SUSD4 ANKRD11 PGAP1 DOC2B CLMB CSDC2 CBX6 URB1 IKZF1 ABL1 DCLK2 ARHGAP17 NTN1 LRRC10B PPP1R12C RGS14 SEZ6L CSNK1D CTTNBP2 PRR29 SEMA6B P2RY1 PACS1 KCNG4 BRD1 TNNI3 DOCK8 P2RX2 SELPLG COL5A2 ZFPM2 THBD TMPRSS13 FLNB ZNF219 ELMO2 CSF2RA COL2A1 SCAF1 PCSK5 STUM ZNF843 B3GAT1 VSTM2L PXN NEURL1B DGKZ CHGB ARSL TBC1D8B CD84 DAB2IP GRIK2 TBC1D26 DIAPH3 ADAM28 SLC35F6 VAC14 PTPRS CPLX2 COL9A2 ARHGEF4 VILL CCBE1 MACF1 NEK10 TMEM198 MT-CO3 IDS VASH1 GMIP

Column: 401_2022_2526_MOESM14_ESM.xlsx-TCx_AD_EIratio-y; 401_2022_2526_MOESM15_ESM.xlsx-TCx_AD_Annotation-MyList
Caption: Supplementary file14 (XLSX 67 kb)
Genes (869): LARGE1 FAM171A1 MINK1 SHANK1 APLF MMD GALNT16 NEUROG2 TOMM34 PTBP1 TCIRG1 CHST15 ABHD17C C2orf66 RALGPS2 WIZ ANKRD13D TULP1 CEP170B BCAS4 ZNF813 KCNN2 SIN3B PELI1 ZBTB17 AMPD2 RHPN1 PRKD2 ZNF589 POMT1 AMFR XKR8 CBARP SYNGAP1 BAX TRAF3 COL5A2 CELSR2 SMIM45 METTL16 CLMB SAMD3 PLEKHM1 DNASE1 NEURL1B CPT1C HOMER3 PLCG2 H1-5 PTMS PTDSS2 PDZD4 CARMIL2 STK10 ACAD10 ZIC4 NCDN TBC1D8B DOT1L DAB1 ZXDC STAB2 SCAP POR REXO1 TMEM184B ZNF831 TAF1C CELF5 DCDC1 DDN KIAA1671 TOPAZ1 CENPB ZSCAN18 DGKQ P3H1 LRRTM1 GPR35 SNN ZNF488 KPTN KDM4B KANSL2 GPR137 RBCK1 RPS19BP1 WIPF3 NELFB EPN2 LARP1 NACC1 ZNF90 COLGALT1 PCGF3 OAZ1 TAL1 AHRR SLC7A1 JPH4 CLMP CARD11 CREB3L1 SPATA13 ARRDC1 SPHK2 SH2D6 CAMTA2 SPEG PLPP4 BBLN MS4A6A PPP1R18 SELENOW TRAF7 EME1 SCAMP4 POMGNT2 RUVBL1 RAPGEF1 SPMIP4 ZBTB20 PLB1 TMEM8B FBLN1 LCN1 BAP1 FBXL16 GNA11 TMEM119 NDST1 B3GAT1 PTGER4 FOXS1 TANC1 HPS1 ITPR3 ITGB2 FZD1 IRS2 RANBP3 ATP6V0E2 ZNF189 ZBTB2 PGPEP1 ASXL2 MAF TMEM250 LRGUK MLLT1 ST6GALNAC6 CARM1 SLC24A3 ZNF581 TMEM151B NYAP1 PALM AFF2 KLHDC8A MS4A7 KIF21B EPS15L1 MFSD12 DMWD DGAT1 TMEM198 KCNQ1 FZD7 ZNF592 DNPEP ATP7B TMEM74 PABPC1L PRXL2B ST6GALNAC4 RFC5 PACS1 RGMA CD320 ARID1B A4GALT C1orf226 GRN KCNQ2 TLE1 TBKBP1 RASAL3 FAM131A SHISA6 COL4A2 MAP7D1 MFHAS1 U2AF2 SERTM1 ITGA8 CLPSL1 COASY C22orf23 SRGAP2C ZNF71 YKT6 TTC7B CYB561A3 MESP1 COQ8A DOK6 DACT3 IRF2BPL PEX26 TRPC4 MGAT4B CTXND1 KCNN1 VPS26B LDLRAD3 GRIN2B SELENON BPIFC KLHL36 EVI5L ATP13A1 TEX15 ELMO2 RFX1 FOXO6 CTU1 RAB8B AXIN1 UBTD2 AGFG2 TRIM62 IL34 BRMS1 KATNIP FIBCD1 CNPY3 BEGAIN MUS81 WDFY4 TMEM200A NDUFAF8 MEP1A YJEFN3 FMNL1 STAP1 SPTBN2 KCTD12 ALPL GRIK5 SLC8A2 ZCCHC14 RPLP1 PC PACS2 MAST3 MPRIP LMTK3 NOS1 DCLK2 KLF16 DEAF1 STK38 PYCR1 NOG ZNF286A C6orf118 ASB1 MMRN2 SIVA1 BCL11B IRF5 IL27RA LRRC61 PRR14 OR1L1 SHKBP1 TMEFF1 CTBP2 SSBP4 TDRD9 CTBP1 TRABD BRD2 ZNF853 MYH9 SNAP23 SLIT3 TSR3 NCOR2 EGLN2 CERS1 LYPLA2 ARHGAP15 CCDC85C HOMER2 SOBP GNAZ NAA10 ERCC2 AMN UBAC1 PRKCG FILIP1 TESK1 GGN VAT1 DLGAP4 DNLZ GAL3ST4 ATF5 FBXW8 ST3GAL2 GAS2L1 KMT5C RPL28 DBN1 MOB3A BAIAP2 NCKAP5L CHST12 FERMT1 PPP1R14B LRFN4 DOCK4 POM121C TP53I13 IQSEC2 NCK2 PCSK5 MORC1 PTPRS SRM ABHD12 CCN2 APC2 MOV10 UNC5B TRIP10 CPED1 SELPLG ERC1 MAN2B1 WNT11 CAPN10 LRRN2 RSPO3 GPR27 TAF4 BRI3 SLC25A1 PNO1 RASL10B LRCH4 CCNY DLG4 EBF4 PRICKLE2 NKAIN2 TMEM272 CD24 FAM149A TAF6 SACK1H PRRC2A IL18 LGALS9 STX11 PCDHGA9 LAMA1 DISC1 DGKZ KIFC1 NHLH2 BIRC7 DCAF15 C19orf25 GPRIN3 KCNA5 RUNDC3A SNX18 STRN4 PCNX3 NFIB DENND1A SLC25A23 SHISA2 IGF2BP2 SPRED3 XPO6 PIK3R2 NEUROG3 ATXN7L2 INPP5D CNIH3 PABPC4 TNFRSF14 AKAIN1 CTDP1 ELF1 LYNX1 GIT1 CCDC159 DYRK1B PPP1R26 KLF3 PHLDB3 CHCHD6 ARPC5 NCS1 GAB3 CHST8 KCTD17 MAFA XYLT1 CALHM2 EGFL8 LSS AJUBA ITGB5 RRAS2 NEUROD2 IL13RA2 ADRA1D H2AC11 CSNK1D LRP3 ARHGAP45 LRRC14 DYRK2 MMP17 TMCC2 CNIH2 RUVBL2 MCRIP1 ERGIC1 PTPN13 RGS14 LATS2 MAPK7 NCOA6 SH3RF1 SLC52A2 FAM78A NSMF RBM15B SMPD4 EPB41L4A KLHL34 SHISA7 PPP6R1 RPS10 PTPRU ARID1A SF3B5 BAHD1 KIAA2012 RAVER1 PHB1 PCDH8 FLII RHBDD2 ANKRD33B CACNA1H RRP1 CELF3 DGKD ADGRA2 SEZ6L TNFRSF10B CHST6 CORO1C UBE2S PLPPR2 SRF DYRK3 LY6H ARPC1A ZFAND3 SUPT5H FBF1 MIF MGRN1 PPM1E CDK9 SYDE2 LILRA2 XRCC3 FAM43A ADGRL1 RNH1 COG8 SLC4A3 CRIP2 CTSS ELAVL3 RNPEPL1 LMAN2 BCL7B SH3GL1 GRAP2 CHMP1A MICALL1 CWH43 C4orf50 PGAP6 RPL18A ADRB2 TRRAP CMTM7 GRK6 MDGA1 GLB1L2 CERKL FAM3A SMAD9 PLA2G4D CASS4 SEMA6B MOB1B DENND2C MAP3K11 CIPC PNPLA6 RAMP1 GALNT18 ALPK1 MUC1 MYCL POLRMT TLR7 IL22RA1 TSPAN4 DCAF5 NF2 VPS37C CCBE1 PTPN23 VANGL2 VSTM2L LY6E DLGAP3 CSF1 CRTC3 MAZ ZNF219 TMC6 AGAP2 ULK1 IPO13 FBXW5 FRMD8 PRR7 PXDC1 MAFG SMO PRKCSH VEPH1 DNM2 GATAD2A NME3 KIAA2013 RIN1 ENTREP2 SKI SYNPO TBX5 PEG10 NAA60 FBXL19 SLC16A2 PPP1R9B UBE2J2 HRAS RBM4 PGAP1 PPARD SLC35F6 PWWP2B PGBD5 CYTL1 RPS2 AP3D1 SPHKAP ALDH16A1 DHCR7 IMPDH1 SYVN1 CCDC85B ITPRIP CHPF ZNF516 PRRC2B BTBD2 ADISSP FRMPD3 ST6GALNAC5 PKN1 DNAH9 B4GALT3 MEGF11 PIERCE1 SGSM2 SOWAHA DOCK2 ASPHD1 SORT1 FGD1 AGAP3 CDK10 PLXDC2 PIK3C2B OR1F1 ARHGEF4 KCNG2 VASH1 BICRA ZNF467 AUP1 TFDP2 DDX49 SDK1 DAW1 GALM ANKRD13B PLPPR4 TRIM8 BGN SFT2D2 PSD SPATS1 ARHGEF25 TRIM28 HYCC1 H2BC12 TMEM45B FXYD5 GUK1 CPVL LTBP4 PPP1CA LRRC4B DCXR CCDC71L IQCE SLCO3A1 TUBA3D PPP1R37 PKP2 ICAM5 TYROBP CLCN7 EP400 MBOAT7 CCDC102A WBP1 MZT2A WDR86 KSR2 SUN2 GNG7 NLGN2 SIPA1 AJM1 GGA1 B4GALT2 SYT3 STARD3 NTN1 MRGPRF KIRREL2 PRR5 EHBP1L1 UBXN11 SUSD4 CYP46A1 FNDC1 ENTREP3 PPP1R16A MAPKAP1 SH3BGR TAFA5 COL24A1 TFPT WDR1 CES3 FEM1A DMD GIMAP1 CFAP61 CAMK2B KL LINGO3 ZFTA MAP3K10 CYBA MTHFR TXLNA P3H2 NCLN SMPD3 ZNHIT1 AKT1S1 PIGT CBX6 SRGAP2 MTA1 GRIA1 KMT2D FGF13 CCDC106 E2F4 NOS1AP MBD3 STUM COL4A1 CABP7 THRA RAB11FIP3 EIF3G CPTP SYTL5 IDS PARD6A ADAP1 RIMBP2 ARRB2 TMEM151A TRIM5 SIPA1L3 CEBPA PCDH18 ELFN2 NEUROD1 SLC15A3 BCR HTR1A ANKRD11 CAMK2A RUFY4 ADGRB2 MAPK8IP1 RASAL1 ZNF563 S100A4 B3GNT4 SEC61A1 LYL1 RPL18 MED26 GPC4 CSNK1G2 ROM1 PLXNA1 DUSP19 KIF18A WNT4 PRKCA PEPD INSYN1 FGD3 CLPP POLG SAMD1 CDRT15L2 MAPKAPK2 SBF1 RASGEF1A POLD2 CLIC6 TAOK2 BICD2 ABL1 FEZF2 EGLN1 MSI1 NTNG2 TXLNB POU3F1 BTNL9 NYAP2 ARL15 ARAP1 ABHD17A SLC25A22 PXN SAMD4B RHBDD3 VPS37B HTR4 RASA4B FBRS ZBTB12 MSC PLPPR3 KRABD2 LRRC10B IRX2 WDR13 CTXN1 LILRB4 ITPK1 NACAD FLACC1 GSDMD PLD4 GRIK4 SHANK3 S100A6 CNOT3 MARK4 ZNF513 LDLRAD2 RTP5 KSR1 DOC2B YBX1 EHD1 KCTD13 TRIM41 POLR2L PLEKHG4B MEIS3 CARMIL3 ANKRD54 TSPOAP1 JPH3 RAVER2 STC2 HCFC1 CMTM4 LIMD2 SLC6A8 ATOSB SCARB1 VAV1 CALN1 IGF2R SPRN RAP2B ATF6B DAB2IP SLC17A7 GDF1 CRAMP1 RELA B3GALT5 NDN HPCA HIPK4 SGTA ADAMTS7 TRMT61A ZNF746 DVL1 DUSP8 ZNF609 GP1BA PAK4 VXN PROB1 SYT17 SLC25A42 MEGF9 GABRA5 RBM42 HRK PRRT1 ZNF646 SLC66A2
